Paper: PMC3871683
Gene lists read by software from the paper's tables and supplementary files (Rummagene). Names were converted to human gene symbols, whatever the organism studied; row order is not kept.

Column: pone.0084201.pdf-28-Gene_symbol
Genes (7): VAT1L, MFAP4, DSEL, CCL2, SLC1A3, ANOS1, LAMA2

Column: pone.0084201.pdf-29-Unnamed_1
Genes (24): TM4SF19, DMP1, SPRR2A, IFI30, ITGA10, MEGF10, MMP9, IL1B, ACP5, BGLAP, MMP3, MEPE, IBSP, ANO5, BMP8A, STMN2, ATP6V0D2, CXCL8, CKB, CD36, SCUBE3, TNN, WIF1, HCAR3

Column: pone.0084201.pdf-29-Gene
Genes (23): LPAR3, BAMBI, DLGAP5, AQP9, SLC37A2, SELE, HLA-DQA1, VWDE, IFITM5, BMP8B, PANX3, SERPINE1, MPZ, DCSTAMP, MAMDC2, PLA2G2A, BMP3, CHAD, PPFIA2, TFAP2B, DLX1, RHBDL2, DCHS2

Column: pone.0084201.s002.docx-0-Gene
Caption: differing by at least twofold between dental follicle tissue and the PDL were selected (**Table S1**)  Quantitative RT-PCR primers used in this study. (DOCX)  Click here for additional data file
Genes (8): CD36, MMP8, AMTN, EGFL6, MMP9, WIF1, DMP1, CXCL13
